Source: Rummagene, which extracts columns of genes from supplementary tables. Genes are given as human symbols even where the study used another organism, and not in the table's order.

Genes (12): STN1, TERT, ACTRT3, TYR, TP53, IRF4, TTC28, MLLT10, ASIP, FLACC1, MAP3K1, HLA-DRB1
Column: mmc2.xlsx-Table_S8-Unnamed_3
Caption: the UKB phenome. Additional phenotype information for MGI and UK Biobank is included in **Table S1**  Data S1. Tables S1–S11

Paper: PMC7675001
